Paper: PMC10069659
Gene lists read by software from the paper's tables and supplementary files (Rummagene). Names were converted to human gene symbols, whatever the organism studied; row order is not kept.

Column: izac205_suppl_supplementary_table_1.docx-0-Unnamed_2
Caption: score of any gene previously implicated in development of stricturing phenotype by literature review (**Supplementary Table 1**)  Click here for additional data file
Genes (9): MAGI1, CX3CR1, TGFB1, MMP3, FUT2, IL23R, ATG16L1, JAK2, IL12B
